Paper: PMC11052121
Gene lists read by software from the paper's tables and supplementary files (Rummagene). Names were converted to human gene symbols, whatever the organism studied; row order is not kept.

Column: medicina-60-00543.nxml-Table_1-GeneSymbol
Genes (85): ACTC1, SLC25A4, FKRP, DSG2, HCN4, PRKAG2, ANKRD1, GATA4, FKTN, ALPK3, MYH6, TNNT2, MYPN, ACTN2, EMD, VCL, GATAD1, HRAS, JUP, MAP2K1, DMD, LAMA4, PKP2, MAP2K2, MYOT, ALMS1, MYL2, TNNC1, DSP, PLN, LMNA, DTNA, SGCD, SHOC2, DSC2, TMEM43, CTNNA3, TNNI3, NEBL, PDLIM3, MYH7, BRAF, CRYAB, NKX2-5, LAMP2, MYOM1, DES, PRDM16, NRAS, CSRP3, MYLK2, JPH2, TOR1AIP1, NEXN, CAV3, RAF1, BAG3, MYL3, SCN5A, TPM1, RIT1, GAA, GLA, PTPN11, SOS1, EYA4, RBM20, TGFB3, LDB3, FHL1, CASQ2, MYBPC3, SGCA, TBX20, TTN, ILK, TXNRD2, MYOZ2, DOLK, SGCB, FLNC, CTF1, TCAP, TTR, ABCC9
